Paper: PMC13737896
Source: Rummagene, which extracts columns of genes from supplementary tables. Genes are given as human symbols even where the study used another organism, and not in the table's order.

Column: v1.xml-Table_1-Unnamed_0
Genes (7): SLC2A3, PGK1, LDHA, ENO1, PKM, SLC2A1, HK2
